Source: Rummagene, which extracts columns of genes from supplementary tables. Genes are given as human symbols even where the study used another organism, and not in the table's order.

Genes (6): C2 C3 C4A C5 C6 C7
Column: 42269_2022_Article_786.nxml--Compounds
Caption: The ProTox-II-predicted toxicity profiles of the compounds are presented in Table **6**  ProTox-II toxicity predictionC1C2C3C4C5C6C7C8

Paper: PMC9006501
